Paper: PMC11192710
Source: Rummagene, which extracts columns of genes from supplementary tables. Genes are given as human symbols even where the study used another organism, and not in the table's order.

Column: 12672_2024_1105_MOESM1_ESM.xlsx-Table_1_immune_checkpoint-id
Genes (79): ADORA2A, BTLA, BTN2A1, BTN2A2, BTN3A1, BTNL3, BTNL9, CD160, CD209, CD226, CD27, CD274, CD276, CD28, CD40, CD40LG, CD47, CD70, CD80, CD86, CD96, CEACAM1, CTLA4, HAVCR2, HLA-A, HLA-B, HLA-C, HLA-DMA, HLA-DMB, HLA-DOA, HLA-DOB, HLA-DPA1, HLA-DPB1, HLA-DQA1, HLA-DQB1, HLA-DRA, HLA-DRB1, HLA-DRB3, HLA-DRB4, HLA-DRB5, HLA-E, HLA-F, HLA-G, ICOS, ICOSLG, IDO1, KIR2DL1, KIR2DL2, KIR2DL3, KIR2DL4, KIR2DL5A, KIR2DL5B, KIR2DS1, KIR2DS2, KIR2DS3, KIR2DS4, KIR2DS5, KIR3DL1, KIR3DL2, KIR3DL3, KIR3DS1, LAG3, LGALS9, PDCD1, PDCD1LG2, PVR, SIRPA, TDO2, TIGIT, TNFRSF14, TNFRSF18, TNFRSF4, TNFRSF9, TNFSF14, TNFSF18, TNFSF4, TNFSF9, VSIR, VTCN1

Column: 12672_2024_1105_MOESM2_ESM.xlsx-Table_2_disulfidptosis-id
Genes (23): ACTB, ACTN4, CAPZB, CD2AP, DSTN, FLNA, FLNB, GYS1, INF2, IQGAP1, LRPPRC, MYH10, MYH9, MYL6, NCKAP1, NDUFA11, NDUFS1, NUBPL, PDLIM1, RPN1, SLC3A2, SLC7A11, TLN1

Column: 12672_2024_1105_MOESM3_ESM.xlsx-Table_3_DRG_ICG-DRG
Genes (18): ACTB, CAPZB, CD2AP, DSTN, FLNA, FLNB, GYS1, INF2, IQGAP1, LRPPRC, MYH10, MYH9, NCKAP1, NDUFS1, NUBPL, RPN1, SLC3A2, TLN1

Column: 12672_2024_1105_MOESM3_ESM.xlsx-Table_3_DRG_ICG-ICG
Genes (39): ADORA2A, BTN2A1, BTNL9, CD209, CD226, CD27, CD276, CD28, CD40, CD47, CD70, CD80, CD86, CD96, HLA-A, HLA-B, HLA-C, HLA-DMA, HLA-DPA1, HLA-DPB1, HLA-DQA1, HLA-DRA, HLA-DRB1, HLA-E, HLA-F, LAG3, LGALS9, PDCD1, PDCD1LG2, PVR, SIRPA, TIGIT, TNFRSF14, TNFRSF18, TNFRSF4, TNFRSF9, TNFSF14, TNFSF9, VTCN1
